Paper: PMC9849311
Source: Rummagene, which extracts columns of genes from supplementary tables. Genes are given as human symbols even where the study used another organism, and not in the table's order.

Column: 12035_2022_Article_3106.nxml--Gene
Caption: In Table **1**  A list of chromatin regulators which, when mutated or carrying pathogenic variation, are implicated in the pathogenesis of ASC [8] or epilepsy [3]. Also included are non-chromatin regulator genes influenced by chromatin folding and discussed in this reviewADNP*ANKRD11ASH1LAUTS2*CASKCHD2CHD8*CNOT3CTCF*DEAF1DNMT3ADRD2*FOXG1*HDAC4HNRNPUKCTD7*KDM5BKDM6B*KMT2AKMT2CLRFN5*MeCP2*MED13LMEF2CNPTX2*PHF21APOGZ*RORBSLC6A1*SMARCC2SRCAPZEB2
Genes (19): ASH1L, PHF21A, RORB, SMARCC2, CASK, KMT2A, CHD2, DNMT3A, HDAC4, CNOT3, SRCAP, KDM5B, ANKRD11, MED13L, DEAF1, KMT2C, MEF2C, HNRNPU, ZEB2
